Paper: PMC10102022
Gene lists read by software from the paper's tables and supplementary files (Rummagene). Names were converted to human gene symbols, whatever the organism studied; row order is not kept.

Column: 41467_2023_37836_MOESM3_ESM.xlsx-figure_3c-Unnamed_9; 41467_2023_37836_MOESM3_ESM.xlsx-figure_3c-Unnamed_13; 41467_2023_37836_MOESM3_ESM.xlsx-figure_3d-Unnamed_5
Genes (11): PLAC8, C7, C5, C6, C4A, C9, BBS9, SUPT20H, C3, C2, C12orf57
